Gene lists read by software from the paper's tables and supplementary files (Rummagene). Names were converted to human gene symbols, whatever the organism studied; row order is not kept.

Genes (25): ERICH6 CCND2 PARD3 A1CF SYT1 AP3S2 STC2 F13A1 DDR2 GALNT14 CRB1 B3GALT1 TMEM72 SCGB1A1 RGS2 CUL1 CARD11 MOS LYZL1 LCORL DPH6 ARRDC3 ERGIC1 PLAG1 GPR37
Column: 12864_2019_Article_6362.nxml--Nearest_Gene
Caption: for all four traits as depicted in Fig. 2. These lead SNPs explained from 0.2**4**  A summary of top lead SNPs of each chromosome in significant associations with RFI and its component traits DMI, ADG, and MWT based on the imputed 7.8 M WGS variant GWAS with a threshold value of P-value < 10−5 (1.00E-05) in a beef cattle multibreed populationSNORA70B3GALT1DDR2GPR37SYT1ENSBTAG00000033344U6LYZL1ENSBTAG00000039917RGS2F13A1ENSBTAG00000046453U2U6atacSNORA31LCORLDPH6PARD3MOSCRB15S_rRNAENSBTAG00000010293CUL1CCND2ARRDC3ENSBTAG00000046128PLAG1STC2snoU54CARD11TMEM72SCGB1A1ERICH6ENSBTAG00000040156GALNT14ERGIC1AP3S2A1CF

Paper: PMC6956504
